Paper: PMC10904528
Gene lists read by software from the paper's tables and supplementary files (Rummagene). Names were converted to human gene symbols, whatever the organism studied; row order is not kept.

Column: Presentation_1.pdf-0-Unnamed_2
Genes (22): TAGAP NLRP2 STT3A C1QB KLRC1 IRAK3 CD3E SEPTIN4 STAT1 LAG3 MRC2 VEGFA IL12B GZMA ZNF532 CCL13 IL13 IL2 TNFRSF1B SLAMF7 IFI16 IL17A

Column: Presentation_1.pdf-0-Unnamed_3
Genes (18): CD209 TNF NLRP1 CD274 SPP1 CXCL9 RAB33A IFI35 BATF2 IL4 FOXP3 C1QC GZMB BCL2 MS4A1 TGFBR2 CXCL13 KLRD1

Column: Presentation_1.pdf-0-Unnamed_4
Genes (17): IL6 IFIT2 IDO1 FLCN FCGR3A CCR7 ASAP1 TLR2 IL1B CAMTA1 CXCL8 MAP4K4 CD79A AREG NLRC4 CTLA4 CCL5

Column: Presentation_1.pdf-1-Gene
Genes (91): FOXP3 GZMB AREG CLEC7A C1QB CD4 ETV7 CCL2 IL22RA1 ABR CD163 IFIH1 GZMA GBP4 IFITM3 IFIT5 HPRT1 CCL3 CD274 ANKRD22 IL12B IFI44L IDO1 FPR1 BCL2 APOL1 IL15 CD14 IL23A EGF IL12A CCL19 FLCN C1QC IL1B GBP1 HCK CCL23 CD8A IFI6 CX3CL1 CD79B GNLY AIRE DSE C1QA CXCL9 IFNG GBP5 CXCL13 GBP2 CD27 BATF2 CCR7 CXCL8 CR2 CCL22 IL10 IL13 CXCR5 CASP8 CAMTA1 CXCL10 CD79A GUSB IL2 CD209 IFI35 FCGR3A ASAP1 C2 BPI CCL5 CCL11 IFITM1 IFI44 B2M GATA3 IFIT2 CD19 CCL4 IFIT3 CTLA4 IFI16 BMP6 CD38 CD3E CCL13 ICAM1 FASLG IL17A

Column: Presentation_1.pdf-1-Gene_1
Genes (91): TGFBR2 TLR7 TIFA NLRP12 TBX21 UCP2 ZNF274 MARCO SEC14L1 IL7R LTF TLR6 NLRP13 SDR39U1 STT3A NLRP2 PRF1 SOCS1 SERPING1 NCAM1 IL6 KIF1B SMARCD3 NOD1 NLRP4 IL9 OAS1 NLRP10 SPP1 RAB24 NLRP1 TLR10 TLR8 LYN OAS3 IL5RA RAB33A TLR5 KLRD1 TAP2 TGFB1 TNF TBC1D7 KLRB1 NLRP6 MS4A1 VEGFA MAP4K4 TNIP1 PAX5 TAGAP ZNF532 ZNF331 TUBGCP6 TLR3 MRC1 IL2RA TLR2 TRAFD1 SEPTIN4 RORC MRC2 KLRC1 IL5 NLRC4 SCARF1 NOD2 TRMT2A NLRP7 TNFRSF1A TWIST1 NLRP3 LAG3 TLR9 RAB13 IRAK3 SLAMF7 IRF7 TAP1 IL4 NEDD4L MMP9 STAT1 TIMP2 TLR4 MAP7D3 NLRP11 STAT2 OAS2 TNFRSF1B TLR1

Column: Presentation_1.pdf-1-Unnamed_2
Genes (28): IFIT5 TWIST1 IL15 IL13 IFITM1 TUBGCP6 ZNF532 TNIP1 VEGFA IL17A TNFRSF1A IL23A IFITM3 IL1B TRAFD1 TNF IL2 IL10 IL22RA1 ZNF331 TNFRSF1B IFNG TRMT2A ZNF274 UCP2 IL12B IL12A IL2RA

Column: Presentation_1.pdf-3-Unnamed_1
Genes (100): AIRE C2 OAS1 IL5RA RORC IL10 TBC1D7 IL15 MMP9 TLR2 IFIH1 IRF7 MS4A1 CXCR5 TGFBR2 CLEC7A KLRB1 C1QB TLR6 IRAK3 IFNG CCL2 RAB33A TLR4 TBX21 C1QC CD27 STAT1 IL12B IDO1 FPR1 CD209 TNF MARCO IFI6 CD274 IFITM3 NOD2 IL2 TLR8 CCL5 TAP1 TUBGCP6 NCAM1 NLRP4 IL22RA1 CCL3 VEGFA NLRP2 SEPTIN4 SOCS1 IFIT3 GZMA CD3E KLRD1 C1QA CXCL13 GBP1 ANKRD22 OAS3 SLAMF7 GNLY CCL22 TLR9 TLR3 AREG NLRP7 BCL2 IFI35 TRAFD1 CD8A MRC1 FCGR3A NLRP12 GBP4 IFI44 SPP1 TLR1 CCR7 STT3A CCL19 GZMB KLRC1 CCL23 IL4 TNFRSF1A CXCL10 STAT2 NLRP11 MRC2 IFIT2 IFI44L NLRC4 IL6 RAB13 NEDD4L SERPING1 FASLG RAB24 CX3CL1

Column: Presentation_1.pdf-3-Module_Gene
Genes (97): IFITM3 EGF NLRC4 TGFBR2 CCL19 NLRP11 GNLY IRF7 TIFA TRAFD1 CXCL8 TLR6 SEPTIN4 IFIH1 TLR9 NLRP7 C1QA GBP2 KLRD1 NLRP6 CD8A CXCL9 ETV7 IFI6 CD209 CLEC7A MS4A1 GBP4 ZNF532 BATF2 ICAM1 TLR10 TNF CXCL13 AIRE IFIT3 NLRP4 TWIST1 IFNG IL23A RAB33A IL12B IDO1 C1QC STAT2 DSE OAS3 CAMTA1 GBP5 SERPING1 RAB13 CD274 IFI44 IL22RA1 GZMB C2 KLRB1 IFI44L TAP1 CD27 IL6 CD14 STAT1 IL2 ANKRD22 TBX21 SOCS1 TBC1D7 IRAK3 GBP1 CCL2 NCAM1 TLR4 TIMP2 MMP9 CCL22 IL10 FCGR3A TLR2 CCL3 TLR3 NOD1 IFITM1 OAS1 ZNF274 UCP2 CXCL10 NLRP12 CCL23 VEGFA IL7R MRC1 AREG MRC2 FASLG GATA3 CCR7

Column: Presentation_1.pdf-6-Unnamed_0; Presentation_1.pdf-6-Unnamed_5
Genes (14): APOL1 STAT1 GBP2 GBP4 SCARF1 GBP5 SERPING1 ANKRD22 BATF2 ETV7 SEPTIN4 TRAFD1 TAP1 GBP1
